Gene lists read by software from the paper's tables and supplementary files (Rummagene). Names were converted to human gene symbols, whatever the organism studied; row order is not kept.

Genes (67): ACVRL1 ADAMTSL2 ADAP1 ALG2 BAG6 BRAF CAMK2A CAMK2B CHM DHX15 DIXDC1 DNAJA1 ELAVL4 FA2H FAIM2 FUT4 GART GCC2 GNG13 HSD17B1 INPP1 KIF13A KLF5 KNDC1 LAMP5 LCAT LEP LGI2 MLLT1 NADK NCBP2 NEK8 NRCAM OPRK1 PDHX PEX11A PFKFB2 PGBD3 PIP5K1A POLR3E PPP1R9B PRKAR1B PSMG4 PUDP PWP2 RAB6A RECQL4 RFK RGS4 RLF RYR1 SCOC SEC23A SH3TC2 SHC1 SIPA1L1 SLC30A9 SLC35B1 SLCO3A1 SNAP23 STK39 TRAPPC8 TRDN USP38 XRRA1 ZFP64 ZSCAN5A
Column: 1471-2164-11-S5-S2-S1.xls-Plan1-Unnamed_2
Caption: a specific antibody directly stimulated the production of both TGF-β (transforming growth factor-β) and PAI-**1**  Additional file 1Table I: Classification of the down- and up-regulated genes in siRNA-triggered CD49e silenced thymic epithelial cells. List of genes differentially express with annotation  Click here for file

Paper: PMC3045795
